Paper: PMC12318612
Source: Rummagene, which extracts columns of genes from supplementary tables. Genes are given as human symbols even where the study used another organism, and not in the table's order.

Column: ECE3-15-e71909-s009.docx-0-Unnamed_0
Genes (10): MT-ATP6, MT-ATP8, MT-CYB, MT-ND1, MT-ND2, MT-ND3, MT-ND4, MT-ND4L, MT-ND5, MT-ND6
